Paper: PMC6553528
Gene lists read by software from the paper's tables and supplementary files (Rummagene). Names were converted to human gene symbols, whatever the organism studied; row order is not kept.

Column: 1869.nxml--Gene_name
Caption: as Class I and Class II interactors including their LOG2(H/L)>2 ratios are summarized in **Table 1**  List of all identified specific SEPT9 interactors (Class I and Class II) and manually curated Class III candidatesVIMZNF185SEPT8SEPT2SEPT7SEPT11ANPEPLMO7MYO1BTNXBPRKCAGNG12RRASCPNE2CD59CD109LIPIICAM1SNAP23TMEM173ACTN4CALM2GNAI3FANCIRASA2ICE1MYLKRBM27LSM14BLSM14ACAV1ZNF106PPP1R18EXOC8MTDHGOT2MYO1CMYH10LIMA1PPP1R12A (MYPT1)MPRIPMYO6
Genes (40): RASA2 ACTN4 CPNE2 ZNF106 LSM14B GNAI3 LIPI STING1 ANPEP PRKCA GOT2 ICE1 VIM SEPTIN11 SEPTIN8 RBM27 LMO7 RRAS CD109 PPP1R18 MTDH LIMA1 MYO1B CAV1 ICAM1 FANCI ZNF185 CALM2 MYLK MPRIP MYH10 CD59 TNXB MYO1C EXOC8 MYO6 SNAP23 LSM14A SEPTIN7 GNG12
